Paper: PMC12218035
Source: Rummagene, which extracts columns of genes from supplementary tables. Genes are given as human symbols even where the study used another organism, and not in the table's order.

Column: 41420_2025_2581_MOESM1_ESM.docx-0-Gene
Genes (14): FANCA, FBXO43, KASH5, MCM9, MEI1, MEIOB, MOV10L1, MSH4, RXFP2, SHOC1, SPIDR, STX2, TDRD9, TEX15

Column: 41420_2025_2581_MOESM1_ESM.docx-1-Gene; 41420_2025_2581_MOESM1_ESM.docx-2-Gene; 41420_2025_2581_MOESM1_ESM.docx-3-Gene
Genes (22): ABHD17A, AGAP3, AMOT, APIP, C17orf78, EHBP1L1, GAL3ST3, GALNT12, GPR158, HRCT1, LMBRD1, LRRC45, LRRN4, MCM9, MS4A8, PRICKLE3, SLAIN1, SLC22A25, SLC9B1, TAS2R50, TMPO, ZNF559
